Paper: PMC10196327
Source: Rummagene, which extracts columns of genes from supplementary tables. Genes are given as human symbols even where the study used another organism, and not in the table's order.

Column: 41392_2023_Article_1468.nxml--JAKs_and_STATs
Caption: Cytokines are crucial for humoral and cellular immune responses.44,**1**  The associated cytokines and diseases of JAKs and STATsJAK1JAK2JAK3Tyk2STAT1STAT2STAT3STAT4STAT5a, STAT5bSTAT6
Genes (8): JAK3, JAK1, STAT3, STAT6, STAT2, JAK2, STAT4, STAT1
